Paper: PMC9822106 (part 172 of 178)
Source: Rummagene, which extracts columns of genes from supplementary tables. Genes are given as human symbols even where the study used another organism, and not in the table's order.

Column: pcbi.1010761.s009.xlsx-Fib_GEMs-V5297
Genes (17): GZMA, KLHL26, MORN3, PARP16, GRHL1, USP53, HAS2, SCN9A, ZNF775, IGFL2, INPPL1, HOXD8, CALML3, ADAMTS4, CRIM1, PLCG2, AREG

Column: pcbi.1010761.s009.xlsx-Fib_GEMs-V5298
Genes (16): ZBP1, CYGB, KREMEN2, PDE1B, MAML3, NKD2, LGALS9B, KANSL1L, PABPC3, SNAI1, GGT1, CXCL11, CLEC16A, FCRLA, DYNC2I1, ABCA5

Column: pcbi.1010761.s009.xlsx-Fib_GEMs-V5299
Genes (17): SFRP4, ZNF18, KRT19, ZNF417, CXCL12, PLAGL2, CD14, CSF2RA, SULT1B1, PRSS8, FZD3, PDPN, CDHR3, MASP1, SPNS2, CSTA, SFRP1

Column: pcbi.1010761.s009.xlsx-Fib_GEMs-V5300
Genes (14): SLC9A9, PAK1, EVI5L, PPP1R3D, PHF12, HMGB2, ANGPT2, FRZB, CFP, IGIP, TUBGCP6, MYBL1, CPM, DSG3

Column: pcbi.1010761.s009.xlsx-Fib_GEMs-V5301
Genes (13): SAMD10, CXorf38, ITGA2, CCDC170, SLC18A2, TLR2, IGF1, TENT5C, IGFBP5, IRAK2, HIC2, KRT80, C20orf204

Column: pcbi.1010761.s009.xlsx-Fib_GEMs-V5302
Genes (15): LRCOL1, SLC35E2B, CD59, SPATA33, PCNA, ITPK1, PTPRE, PLCXD1, SDR42E2, PI4KA, COLEC12, THEMIS, H1-4, ADGRE1, ABI3BP

Column: pcbi.1010761.s009.xlsx-Fib_GEMs-V5303
Genes (16): LYZ, USP6, CA2, MDFIC, APOBR, PROK2, MRPL38, ZNF638, JAG2, JUP, ODAD3, FAM110A, SAP25, MLLT10, XCL1, NOP9

Column: pcbi.1010761.s009.xlsx-Fib_GEMs-V5304
Genes (17): PRKCH, PADI2, SCN1B, ASTE1, NR4A3, BCOR, INKA2, SST, ITGA6, TCN2, ASNS, GMIP, ZNF687, HBB, TGM2, JAG2, LYNX1

Column: pcbi.1010761.s009.xlsx-Fib_GEMs-V5305
Genes (17): BCAT1, GUCY1A1, SLC25A44, CCDC191, CCR4, TM4SF18, CPLX1, SERPINB5, TNRC18, RASD1, HOXD8, ZFP82, PSD4, VPS33B, MEI1, SWT1, ST3GAL5

Column: pcbi.1010761.s009.xlsx-Fib_GEMs-V5306
Genes (16): ST6GALNAC3, BLNK, FRS3, GAS1, KLF5, ZNF879, CXCL9, PRCD, CMKLR1, TMEM176A, USP35, COL14A1, FAS, HSPA2, KCNE1, ZNF280C

Column: pcbi.1010761.s009.xlsx-Fib_GEMs-V5307
Genes (14): WBP1, ACSL6, IL13RA2, SLC26A2, LY6K, HPGD, CPAMD8, AGO4, ADGRE2, IL10RA, RECK, UBAP1L, RGS14, PLA2G2A

Column: pcbi.1010761.s009.xlsx-Fib_GEMs-V5308
Genes (14): BLK, IDO1, VPS33B, SH3TC1, CMTM2, ENPP2, GSAP, AGFG2, C2CD5, CCDC186, FAM110A, MEI1, DNMT3A, RHOU

Column: pcbi.1010761.s009.xlsx-Fib_GEMs-V5309
Genes (15): GTPBP2, STAB1, BATF, HPSE, NEK5, ZNF799, ADGRG1, CCNA2, ZNRF2, ZNF692, HLX, SMIM5, PDE6G, ZBTB18, SOCS2

Column: pcbi.1010761.s009.xlsx-Fib_GEMs-V5310
Genes (17): WBP1, SLC9B1, CYP24A1, ADAP1, NOCT, PTGER2, ZNF117, FHIT, UVSSA, SBSN, PTPRJ, ZNF7, VIPR1, CLMB, ZFAND4, SLC16A11, HMGCR

Column: pcbi.1010761.s009.xlsx-Fib_GEMs-V5311
Genes (19): KCNJ8, RARRES1, LENG8, RNASE7, CCDC30, TNNT3, ST3GAL6, FOXO4, NFE2L3, ALG12, NKD2, RPS29, MYCL, FOLR3, ACOT7, APLNR, CCDC186, GRK3, ECM2

Column: pcbi.1010761.s009.xlsx-Fib_GEMs-V5312
Genes (18): CCL11, APOE, RNF170, TNFRSF1B, MFAP4, ZNF345, SORD, GDAP2, MNMIP1, GADD45G, DMGDH, UPK1B, SH3TC1, EEF1G, PHLDB3, ERCC6, LAMC2, IRAK2

Column: pcbi.1010761.s009.xlsx-Fib_GEMs-V5313
Genes (16): NDST2, ZFPM1, ARHGAP18, AMY2B, MMP13, LAMP5, SBK1, TFF3, MICAL3, WDR37, FIG4, IL23A, MYL9, CA11, CXCL13, CHN2

Column: pcbi.1010761.s009.xlsx-Fib_GEMs-V5314
Genes (17): GCC1, FCN1, SPRR2F, GUCY1A1, ISG20, MPZL2, DIPK2A, ZNF382, FNDC1, MESP1, ST3GAL5, TYMS, EMCN, CCL4L2, LAMC2, NOTCH3, BASP1

Column: pcbi.1010761.s009.xlsx-Fib_GEMs-V5315
Genes (15): PLCH2, ZNF101, ELF3, RFX7, MALT1, PKIB, PHF2, LRRC7, VAV3, ASB7, CP, CHI3L2, IL1R2, CNFN, NIBAN1

Column: pcbi.1010761.s009.xlsx-Fib_GEMs-V5316
Genes (17): OSCAR, ADCY4, NEK4, UBAP1L, BOLA2B, KDR, PIK3R5, HOXB4, RHOV, SPMIP8, FPR3, ASB2, MAP4K2, BICD1, PSD4, ZBTB16, SLC39A8

Column: pcbi.1010761.s009.xlsx-Fib_GEMs-V5317
Genes (15): LILRA6, DEFB1, GPRIN3, PTPN22, EME2, LY6G5C, COL14A1, COXFA4L2, ELMO1, LYVE1, PATJ, CD79B, HMGCS1, ANGPT2, PTGIR

Column: pcbi.1010761.s009.xlsx-Fib_GEMs-V5318
Genes (18): CENPF, ATG16L1, OMD, FBXO32, SERPINB3, ARHGEF37, ASPHD2, ZNF682, ZNF830, ACE, KLK5, ARHGEF15, SEMA3B, DCP1B, R3HDM1, NEK8, ZNF487, SARDH

Column: pcbi.1010761.s009.xlsx-Fib_GEMs-V5319
Genes (14): TRAT1, CD300A, PHKA2, SFMBT2, CPAMD8, IL6, ACTA1, ABI3BP, ZSCAN26, PDP2, RPTOR, CLCA2, CCSAP, HOXD9

Column: pcbi.1010761.s009.xlsx-Fib_GEMs-V5320
Genes (17): ABHD18, ACKR3, SOWAHD, PIAS3, THBS2, ATP6V1E2, CCNB2, KAT7, CD2, LAMP3, KIF21A, RNASE2, GGT1, ZBTB41, COL8A1, JADE1, PCOLCE2

Column: pcbi.1010761.s009.xlsx-Fib_GEMs-V5321
Genes (18): KCNN4, MT1M, GALNT7, THEMIS, VPS9D1, ZNF141, ABCA4, N4BP3, CES4A, CLEC12A, ZNF879, ICOSLG, NPDC1, IRS2, TPM2, GRAP, CCL4, CR1

Column: pcbi.1010761.s009.xlsx-Fib_GEMs-V5322
Genes (15): NLRP12, STK32C, LGALS3, XYLT1, CYSLTR1, GABRP, NLRC4, ZNF624, CDKN2A, ALG6, EEF1G, OAS2, ARRDC4, TRMT6, CHN2

Column: pcbi.1010761.s009.xlsx-Fib_GEMs-V5323
Genes (16): CEP162, SELL, EXTL3, MT1F, PPP1R12B, MMS22L, BLK, SLC22A15, CBFA2T3, KIAA0930, ZNF507, NBPF19, USP9Y, PCDH12, ZNF75D, INPP4B

Column: pcbi.1010761.s009.xlsx-Fib_GEMs-V5324
Genes (14): SULF1, ZNF552, CEACAM21, FBXO46, SPINT1, HSPB8, NR2F1, VSTM1, MMP23B, RAD51B, TMEM176B, PPOX, WDR73, DYRK1B

Column: pcbi.1010761.s009.xlsx-Fib_GEMs-V5325
Genes (14): ZNF398, TNFSF15, IL1RAP, CLDN10, KRT6B, ACSS2, FBXO41, DLL4, CD8A, ZFYVE27, SLX1A, ZNF182, TREM1, IL10

Column: pcbi.1010761.s009.xlsx-Fib_GEMs-V5326
Genes (16): GDPGP1, MAP4K2, RAMP1, CPLX1, LST1, SMG5, VNN1, NR2F1, TLR4, RGS18, STEAP2, BCAS4, LRP2BP, CARF, IL24, ZFYVE26

Column: pcbi.1010761.s009.xlsx-Fib_GEMs-V5327
Genes (17): NBPF10, SLC16A6, SOX18, FCAR, H2AC25, NSG1, JAG1, SLA2, TLR1, CLDND2, SERPINB7, PDE3B, HSF4, STXBP6, TPM2, FAM53B, FANCB

Column: pcbi.1010761.s009.xlsx-Fib_GEMs-V5328
Genes (17): IL3RA, TGFBI, BICD1, SCYL3, CD248, KRT6C, RASSF2, ITGAX, AMIGO2, MEI1, CDH5, ANKRD49, SMOX, TNFSF15, ZCCHC18, ENPEP, DNHD1

Column: pcbi.1010761.s009.xlsx-Fib_GEMs-V5329
Genes (15): KIF21A, STS, RASGRP3, FAM184A, RAPGEF3, SMCR8, HSPA1L, S100A8, MZF1, TAGLN, SH2D3C, LRRC17, SFRP2, MAFF, NEK8

Column: pcbi.1010761.s009.xlsx-Fib_GEMs-V5330
Genes (13): DRC12, EIF5AL1, ZNF606, RHEX, PRAM1, PRKAR2B, BCO2, EPB42, ZNF182, TAF6L, MCOLN2, ZG16B, CCN2

Column: pcbi.1010761.s009.xlsx-Fib_GEMs-V5331
Genes (13): FSCN1, PLCL1, DYSF, PRICKLE4, TKTL1, FCGR2B, BCAM, OVOL1, NBPF12, PTGDS, GDPD1, IGSF6, CH25H

Column: pcbi.1010761.s009.xlsx-Fib_GEMs-V5332
Genes (16): PRSS27, GPR141, LMO7, CD24, ANGPTL2, TBKBP1, LTC4S, GALNT11, FABP4, CYTL1, ZC3H12A, CCDC142, ZNF816, PTGS2, SELE, MICAL1

Column: pcbi.1010761.s009.xlsx-Fib_GEMs-V5333
Genes (14): NDOR1, PDK4, ITM2A, IRF4, ARL4C, TMSB15B, DOCK5, CTSZ, PTX3, PYHIN1, SELENON, SPINT1, ARHGEF3, SWSAP1

Column: pcbi.1010761.s009.xlsx-Fib_GEMs-V5334
Genes (14): HOXD8, LILRA1, KLK1, CKS2, DUS2, FOXO1, CD2, LILRA2, ARMH1, CLCN5, PCOLCE2, DIRAS3, ZNF419, ARHGAP27

Column: pcbi.1010761.s009.xlsx-Fib_GEMs-V5335
Genes (16): GALNT6, ULK4, ZBTB40, USP19, PROSER1, SLC16A3, GATAD1, ATP8B2, ESM1, TREM2, EXTL3, THSD1, NKD2, DHX37, NDST2, RIC3

Column: pcbi.1010761.s009.xlsx-Fib_GEMs-V5336
Genes (15): TMT1A, CRCT1, IL18R1, ZNF382, SCLT1, S1PR3, CRABP2, TFEC, ATF7IP2, GDF10, ITPRIP, SECTM1, BTLA, SLAIN1, ZSCAN26

Column: pcbi.1010761.s009.xlsx-Fib_GEMs-V5337
Genes (14): COL13A1, BCL2A1, CHRNA1, HOXB2, NOMO3, TTC21B, AKR1C1, SHTN1, NLRX1, ZC3H10, TPRN, C12orf75, DYNLT2, CTSD

Column: pcbi.1010761.s009.xlsx-Fib_GEMs-V5338
Genes (15): PCNX2, AK5, CD2, TMOD1, TM4SF18, ASB7, FANK1, S1PR1, PTGES, DUSP18, ZNF671, MAN1C1, CDH23, PELI3, NPPC

Column: pcbi.1010761.s009.xlsx-Fib_GEMs-V5339
Genes (14): LAMP5, TUBGCP6, CYP4V2, HVCN1, IL32, APOM, TNFRSF18, MAP3K14, KLHL26, SLC46A3, MMP25, ZNF234, TLR1, SDR42E2

Column: pcbi.1010761.s009.xlsx-Fib_GEMs-V5340
Genes (15): MACIR, KBTBD11, CXCL12, ZNF597, SMAD7, KRT18, LAMP3, CXCL9, GPR82, POM121C, GPD1L, SERINC2, COL15A1, CCN5, SLC24A4

Column: pcbi.1010761.s009.xlsx-Fib_GEMs-V5341
Genes (17): MPZL2, LPAR6, ECD, DHX34, VPS50, RPL3, MMS22L, APOD, NEK4, NAGA, CATSPER1, NDST2, KLF12, TMEM156, SDC4, MTMR10, PGBD4

Column: pcbi.1010761.s009.xlsx-Fib_GEMs-V5342
Genes (15): TAFA2, LPCAT2, WDFY2, EPHB6, NUAK1, ZNF155, TMEM131L, INPP4B, EMILIN2, SORD, COL18A1, RELN, IRAK2, CMTM2, KIAA1958

Column: pcbi.1010761.s009.xlsx-Fib_GEMs-V5343
Genes (13): ZNF792, ZNF568, MAL, CCNA2, IGFBP5, USF1, FAM13B, EEIG2, PCSK5, SIRPG, STAG3, INKA2, C2CD4B

Column: pcbi.1010761.s009.xlsx-Fib_GEMs-V5344
Genes (14): ZNF624, ATP6V1E2, KRT6A, GBP5, NRROS, COL5A1, SIRPB1, ARHGEF15, RNASE2, WFDC2, DPF2, GRAP2, ADAT2, AKAP7

Column: pcbi.1010761.s009.xlsx-Fib_GEMs-V5345
Genes (12): EIF5AL1, CDH23, DUS2, DUSP10, F2RL3, NAPEPLD, NPIPB15, TXNDC16, DCTN4, SEMA3A, NPDC1, ROBO4

Column: pcbi.1010761.s009.xlsx-Fib_GEMs-V5346
Genes (17): SERPINB7, JHY, ZBTB26, MMRN1, NOTCH1, AQP9, ODAPH, KRT5, ZNF236, FUCA1, KRT6A, NEU3, PYHIN1, IGIP, APAF1, GFOD1, NEIL1

Column: pcbi.1010761.s009.xlsx-Fib_GEMs-V5347
Genes (16): DRAXIN, CEP250, TTC38, PDGFD, SEMA3B, NKRF, BCL2A1, SESN3, TNFAIP6, KAT2B, ADCY7, SOCS2, ENTPD1, LDLR, MINDY1, TACSTD2

Column: pcbi.1010761.s009.xlsx-Fib_GEMs-V5348
Genes (17): GZMM, F2RL3, MEI1, YY2, SYK, ABI3, KCNJ8, GATD3, SCG5, PTGIR, SEMA3B, SRCAP, DNASE1, RDH5, ST6GAL1, AQP3, TRIM46

Column: pcbi.1010761.s009.xlsx-Fib_GEMs-V5349
Genes (14): SLA, MPP1, HCFC1, FCN1, ZNF844, CCDC9, HES4, LRCOL1, GAB1, SFRP2, DMKN, SEMA3B, CREB5, KLF11

Column: pcbi.1010761.s009.xlsx-Fib_GEMs-V5350
Genes (17): CMTM4, TRABD2A, GDPD5, CALCRL, PF4, CDKN3, ALDH3B1, DNHD1, SPRR2A, LPL, NDOR1, DLG4, KIAA0586, PI3, SEMA3A, ZNF287, TTC13

Column: pcbi.1010761.s009.xlsx-Fib_GEMs-V5351
Genes (15): SPIN4, CEMIP, RBP1, PDP2, CLDND2, CEP295, NPDC1, TMEM191C, ZNF577, ADGRL2, BIRC5, ZNF217, TPK1, STN1, ISG20

Column: pcbi.1010761.s009.xlsx-Fib_GEMs-V5352
Genes (14): EEF1G, TDP1, HBA2, LIPT2, ZFYVE26, ARAP2, PHLPP2, TNNC2, ITGA10, PLA2G7, DAPP1, NXPH4, GK, REM2

Column: pcbi.1010761.s009.xlsx-Fib_GEMs-V5353
Genes (13): NBPF20, NEIL1, TRAPPC5, SAA2, MMP1, CXCL13, PI16, ITGA6, ZNF528, PALM, SLCO2B1, LY86, TYMS

Column: pcbi.1010761.s009.xlsx-Fib_GEMs-V5354
Genes (15): FBXO41, KLRC2, ENPP5, CCL5, MIA2, PGAP3, CENPL, NAP1L3, PTP4A3, NFE2L3, LTF, SYNGAP1, COL10A1, CPA5, RABGEF1

Column: pcbi.1010761.s009.xlsx-Fib_GEMs-V5355
Genes (18): SPHK1, PLAC9, MPEG1, ZNF687, CMKLR1, KCNK5, FCRLA, ASRGL1, ZNF799, XPC, VAV1, SLC35E2B, BLM, ZNF439, GNG2, CXCL13, PILRB, TPM1

Column: pcbi.1010761.s009.xlsx-Fib_GEMs-V5356
Genes (12): SLC25A40, HVCN1, EMB, GJB2, SGMS1, PIF1, NUDT19, HIPK2, PECAM1, CCL18, VIPR1, IL10RA

Column: pcbi.1010761.s009.xlsx-Fib_GEMs-V5357
Genes (14): GOLGA8A, CYP24A1, FAM13B, CST7, FSD1, FCN1, SPAST, NEK5, S100A2, FLOT2, CPNE5, OLFML2B, STC1, ZC3H8

Column: pcbi.1010761.s009.xlsx-Fib_GEMs-V5358
Genes (17): TTC12, APCDD1, SAT1, SIDT2, LRRC15, EPCIP, JAM2, SNAI1, TSHZ3, ZSCAN9, ABCA4, LAG3, DPEP2, COX4I2, ACBD4, PCDH17, TAFA2

Column: pcbi.1010761.s009.xlsx-Fib_GEMs-V5359
Genes (15): CLEC7A, COL8A1, FABP5, NICN1, PLAGL2, FXYD3, SLC6A16, S100A16, SLC7A6OS, GZF1, ELF3, ZNF792, TNFSF13B, ZC2HC1C, ADAMTS1

Column: pcbi.1010761.s009.xlsx-Fib_GEMs-V5360
Genes (16): UBA7, CDCA7, TFPI2, PRDM8, CENPV, NCAM1, ZC2HC1C, NOCT, PPM1L, MLLT11, RINL, SAA1, CD70, RPA4, ITK, FXYD1

Column: pcbi.1010761.s009.xlsx-Fib_GEMs-V5361
Genes (16): AMIGO2, MCF2L2, KLF8, PLCXD1, ZNF582, KRT6C, OASL, TIE1, TRAPPC9, SLC25A30, ZNF891, SLAMF7, COL5A3, CARNS1, ZNF799, TTC13

Column: pcbi.1010761.s009.xlsx-Fib_GEMs-V5362
Genes (17): IRF4, COL4A2, MAPK11, SPI1, RABEP2, PRR7, MESP1, CAPRIN2, SGK3, ZNF518A, TNNI2, MCTP2, IGF2, LIG4, ARMCX5, ANAPC1, ZNF155

Column: pcbi.1010761.s009.xlsx-Fib_GEMs-V5363
Genes (19): C2CD4B, WNT2, CD300A, NRGN, KCNJ8, KIFC2, HK3, CENPF, ARL11, MMP9, RAB29, RARRES1, ANKRD36B, HSP90AA1, CENPM, TBXAS1, ALDH1A1, RFLNB, LRRC25

Column: pcbi.1010761.s009.xlsx-Fib_GEMs-V5364
Genes (18): PEAR1, ZNF304, FAM13C, ADAM12, LTC4S, GZMA, MSL2, CCRL2, HTRA3, HSPA2, PMEPA1, PHC1, HOXB3, S100A16, GPR27, SEC31B, PLXND1, HGF

Column: pcbi.1010761.s009.xlsx-Fib_GEMs-V5365
Genes (17): KLK5, S100A4, IGF2, TINAGL1, FRMD3, CMTM8, CPEB3, S100A2, ZNF282, RIC3, SYT5, CPA3, APOLD1, PPP1R16B, GIMAP5, TMSB15B, C1QB

Column: pcbi.1010761.s009.xlsx-Fib_GEMs-V5366
Genes (17): FNDC1, CDK5R1, FAM24B, CCR7, SMKR1, SCIMP, LYZ, PNP, CAMK1D, LGR6, IL2RB, APOBEC3F, DUS2, EPHX2, NPDC1, NPPC, SLC6A6

Column: pcbi.1010761.s009.xlsx-Fib_GEMs-V5367
Genes (15): ACTG2, CDYL2, NXPH4, CCDC7, DFFB, DUOX2, CCL4L2, ZNF280B, KCNN4, JMY, TMCC3, SOX2, RBKS, STRADA, NUAK1

Column: pcbi.1010761.s009.xlsx-Fib_GEMs-V5368
Genes (14): HEATR3, NTRK1, PREX1, ZNG1E, ADAMDEC1, RGS13, NRROS, SFRP4, ASRGL1, PIF1, H3-5, THUMPD1, KDM4C, DNAJB1

Column: pcbi.1010761.s009.xlsx-Fib_GEMs-V5369
Genes (16): ATP8A1, SETD6, KRT7, SRF, GSDMB, ASGR1, CST7, ABI3, COLGALT2, PAQR3, RPS29, TNFSF10, CMTM8, ZNF680, C19orf33, SHISA2

Column: pcbi.1010761.s009.xlsx-Fib_GEMs-V5370
Genes (16): UBA7, IFI6, KLK11, S100P, CD8A, USP53, SOWAHD, CD247, PDGFD, SNX10, IL21R, LYL1, CD79A, PLCB1, GPR27, SOX18

Column: pcbi.1010761.s009.xlsx-Fib_GEMs-V5371
Genes (16): APOA1, RPTOR, CD300E, DSC3, KCTD18, TNNC1, ZSCAN26, KRTDAP, DKK1, CENPW, PCBP3, CTSW, NCF2, TRIM14, NPIPB15, TNFRSF11B

Column: pcbi.1010761.s009.xlsx-Fib_GEMs-V5372
Genes (12): TMSB15B, CRABP1, DPT, RAPGEF6, CLDN10, MSMB, ZNF845, RNF125, ABCB4, UBE4A, SP4, TNFSF4

Column: pcbi.1010761.s009.xlsx-Fib_GEMs-V5373
Genes (16): GJB2, FRMD4B, ZBTB26, IFI27, HVCN1, TYMP, FGF7, ZNF500, PDE3B, TMEM200A, DDHD2, LLGL2, SP140L, PLAAT2, MATN2, AKR1C1

Column: pcbi.1010761.s009.xlsx-Fib_GEMs-V5374
Genes (16): AP1S3, CLEC10A, SPRR2B, CYSLTR1, PCDH17, NCK2, CKB, ZBTB14, ICA1, LSR, NTS, KRT23, HCFC1, MATK, RETN, HHAT

Column: pcbi.1010761.s009.xlsx-Fib_GEMs-V5375
Genes (16): STS, XPNPEP3, RASGEF1B, PTPRO, FAP, RASGRP1, S100A11, MZB1, GAPT, BOLA2B, NOL4L, PPP1R3F, AP1G2, S1PR2, TNIP3, CD70

Column: pcbi.1010761.s009.xlsx-Fib_GEMs-V5376
Genes (14): SYTL3, RGS5, TRAPPC8, MAML1, MUCL1, SLC4A8, KIAA0586, KCNN4, DDIT4, LST1, PITPNM2, RBM34, GCHFR, PLEK

Column: pcbi.1010761.s009.xlsx-Fib_GEMs-V5377
Genes (19): P2RX7, PIP, EGLN3, GTSF1, APOLD1, FTH1, NEXN, PRRT2, CLDN15, BCAS1, TSPAN7, SRGAP2, STXBP6, ZNRF2, PCNX2, TDRD9, TMEM100, ABCD1, ZNF736

Column: pcbi.1010761.s009.xlsx-Fib_GEMs-V5378
Genes (16): F8, DOK3, A2M, OMD, HIP1R, ADAMTS5, GTF2IRD2B, ITGA9, FKRP, KLRG1, CCRL2, C12orf60, RHBDF2, PHLPP2, NOD2, HAS2

Column: pcbi.1010761.s009.xlsx-Fib_GEMs-V5379
Genes (17): TPRN, TNIP3, PRR7, NAMPT, GRN, DNAAF9, TMEM170B, PITX1, PIK3CB, CMKLR1, BLTP3A, HUS1, MMP7, MVB12B, MCTP1, SEL1L3, CMTM4

Column: pcbi.1010761.s009.xlsx-Fib_GEMs-V5380
Genes (13): PCLAF, PLAAT2, ARMC5, KRT7, PTCD3, ZNF335, YPEL4, CH25H, ZNF284, KLHDC4, SPP1, ZNF8, SHTN1

Column: pcbi.1010761.s009.xlsx-Fib_GEMs-V5381
Genes (17): OASL, KRT7, ZNF747, KRT23, S100A8, CHI3L2, DUSP2, PLCXD1, ENPEP, MEI1, PDGFRA, DTHD1, KIF19, CDH5, TP53INP2, DPT, LIMD1

Column: pcbi.1010761.s009.xlsx-Fib_GEMs-V5382
Genes (16): INTS1, PADI2, PHLPP2, AK5, DENND1C, CYSRT1, JAM2, FST, OSM, TM4SF1, STX3, ABCB10, ECHDC2, CSF3R, CXCR3, PLXDC1

Column: pcbi.1010761.s009.xlsx-Fib_GEMs-V5383
Genes (18): ADCY7, ALDH1A1, DLG4, ADPRM, CDH6, TLR2, EMB, TRERF1, MAN2B2, NAA40, VSTM1, PRKAR2B, VSIG4, CATSPER1, HK2, CD6, FAM24B, WFDC2

Column: pcbi.1010761.s009.xlsx-Fib_GEMs-V5384
Genes (14): MCOLN2, HMOX1, PITX1, TRIM23, MATN3, COXFA4L2, KIAA0040, CNFN, CD2, SNX10, ZFYVE28, SPRR1B, SFRP1, SGK3

Column: pcbi.1010761.s009.xlsx-Fib_GEMs-V5385
Genes (17): AKR1C1, MT1G, CCL21, ENTPD1, NPAT, CP, MZB1, IKZF3, SMIM1, ARHGEF37, SH3BGRL2, CYBB, LIM2, RNASE2, RELL2, NINJ2, DENND1C

Column: pcbi.1010761.s009.xlsx-Fib_GEMs-V5386
Genes (15): DBF4, CD9, ZNF879, KIF21A, NKD2, PRR7, NUSAP1, STAB1, CAPG, LRRC15, ZNF816, TMEM131L, ASGR2, TNFRSF4, IL1R2

Column: pcbi.1010761.s009.xlsx-Fib_GEMs-V5387
Genes (18): PDE2A, PIP, PITPNM2, PDK3, CCL4, AGO4, FBRSL1, MALL, ZNF383, GDPGP1, ELMO1, SERPINB7, GIPR, GNA15, FGFBP2, CENATAC, SLC9A9, SELE

Column: pcbi.1010761.s009.xlsx-Fib_GEMs-V5388
Genes (16): LASP1NB, ZNF160, KRT75, ZNF48, IRAG2, DSTYK, RINL, ARK2N, TSPAN2, MSMP, CIITA, SMAD9, ACKR3, ASPN, KANSL1L, ZNF484

Column: pcbi.1010761.s009.xlsx-Fib_GEMs-V5389
Genes (16): LRG1, SIRPA, PHACTR1, ZNF316, LAMP5, AKR1C3, FBP1, IER5L, CABLES2, H2BC11, WIPF3, SMOC2, ALOX5AP, RAB27B, SCN3B, HGF

Column: pcbi.1010761.s009.xlsx-Fib_GEMs-V5390
Genes (13): H4C8, EEF1G, JSRP1, OMD, RGS14, TSHZ2, TF, IDO1, PPBP, DRC12, ECM2, SLC24A4, RND1

Column: pcbi.1010761.s009.xlsx-Fib_GEMs-V5391
Genes (11): PXK, GLT1D1, HOPX, PHKA2, SGTB, NOTCH4, LLGL2, APOC1, HACE1, SEL1L3, INTS8

Column: pcbi.1010761.s009.xlsx-Fib_GEMs-V5392
Genes (16): KCNJ8, EID2B, GNG8, TNFRSF10A, SNX30, HILPDA, LPAR6, ENPP4, ZNF792, SOX18, SPINT1, SWT1, PDK1, LTB4R, OASL, CD96

Column: pcbi.1010761.s009.xlsx-Fib_GEMs-V5393
Genes (14): THBS1, GIMAP7, LPAR2, CCDC18, C16orf54, ALDH2, ZNF227, CATSPER2, ZFP82, APLN, NBPF12, C1orf54, NDOR1, CH25H

Column: pcbi.1010761.s009.xlsx-Fib_GEMs-V5394
Genes (18): GTSF1, KPNA5, SYNPO2, INAFM2, PLA2G2A, IL36RN, SP4, STARD4, LFNG, MMP7, OLIG1, HRH2, GLCCI1, PAXIP1, RTKN2, GIMAP5, POLL, TC2N

Column: pcbi.1010761.s009.xlsx-Fib_GEMs-V5395
Genes (16): XYLT1, KRT6C, LIF, BTN2A1, TGM1, GRHL1, TSPAN2, CAMK4, ST6GAL1, IL1RN, GMIP, PPBP, HSPB1, ZNF142, CTC1, ZNF266

Column: pcbi.1010761.s009.xlsx-Fib_GEMs-V5396
Genes (15): PSCA, TRABD2A, NFE2L3, ZG16B, MYL1, ZNF431, SULT1C4, ASGR1, COL14A1, ACBD4, EPS8L1, CXCL6, LTB, DOP1A, ACKR1

Column: pcbi.1010761.s009.xlsx-Fib_GEMs-V5397
Genes (17): TBCCD1, ALDH5A1, TRABD2A, KRT14, C3AR1, DIABLO, RINL, LAIR1, TIAM1, TF, ZNF561, KCNA3, TRANK1, SESN3, PF4, ZNF41, SOD2

Column: pcbi.1010761.s009.xlsx-Fib_GEMs-V5398
Genes (16): SLCO2A1, LRRC2, OAS2, ADAT2, KRT17, IGFBP3, PRKCQ, MRGPRF, LPAR2, PTGIS, ZNF689, PIGM, TNFRSF12A, CXCL1, TPD52, AIF1

Column: pcbi.1010761.s009.xlsx-Fib_GEMs-V5399
Genes (15): RAI14, PRKCQ, LILRA5, SCIMP, EDRF1, CFB, ZBTB16, TRAT1, MICB, ABCA4, KRT75, ERCC6, USP35, ZNF143, CNNM3

Column: pcbi.1010761.s009.xlsx-Fib_GEMs-V5400
Genes (14): VILL, KCNG1, EDEM3, NEK8, NXPE3, ZNF80, H1-3, IL21R, PTTG1, ARL14EP, ITGA5, TYROBP, PLVAP, FNDC1

Column: pcbi.1010761.s009.xlsx-Fib_GEMs-V5401
Genes (13): ZHX3, VPS52, PALMD, GASK1B, BCAT1, ACTC1, RHOV, DSC3, CARNS1, CA2, PPP2R5A, CA11, TTC21A

Column: pcbi.1010761.s009.xlsx-Fib_GEMs-V5402
Genes (13): ZNF585B, RGS9, NEDD1, FBXW8, MAST3, GRAP, ZNF736, TNFRSF9, MCTP2, DNMT3A, PGBD4, TNFRSF1B, HSDL1

Column: pcbi.1010761.s009.xlsx-Fib_GEMs-V5403
Genes (16): DAPP1, STEAP1, PHLDA1, RNASE1, CD300E, RASSF4, CCL11, ZNF227, ZNF142, CA2, MMEL1, GATA2, OMD, ASPHD2, EXOC2, NUDT17

Column: pcbi.1010761.s009.xlsx-Fib_GEMs-V5404
Genes (14): TCEANC, VILL, CLDND2, NOXA1, ACOT4, ZNF692, DERL3, ADCK1, MT1G, CDC14A, CPEB2, PITPNM2, SLC51A, TFR2

Column: pcbi.1010761.s009.xlsx-Fib_GEMs-V5405
Genes (13): PLK1, KBTBD7, NID1, BLM, ZNF184, IL9R, LY6K, PRELP, KLF5, DMXL2, KRT86, TNFSF4, PAGE2

Column: pcbi.1010761.s009.xlsx-Fib_GEMs-V5406
Genes (17): CLEC4E, JUP, CD70, DXO, TMEM182, ZNF382, LRRC25, LRRC7, TMPRSS11D, PABPC3, AGAP2, DOP1B, GLCCI1, MILR1, P2RX7, GPR35, ITGA6

Column: pcbi.1010761.s009.xlsx-Fib_GEMs-V5407
Genes (14): BTG1, HOXB2, CNNM2, NRF1, SLC25A20, KLHL12, S100A8, USP6, BANP, TAPT1, IGIP, GABARAP, RASSF2, CMIP

Column: pcbi.1010761.s009.xlsx-Fib_GEMs-V5408
Genes (18): C5orf63, NECTIN4, RAB3D, CA5B, RAB11FIP4, MAP3K1, CSF2, FGL2, PRH1, ATP2A3, MAFB, ZNF382, JHY, TRIM41, SMAD1, CEP192, LRRC17, NHERF2

Column: pcbi.1010761.s009.xlsx-Fib_GEMs-V5409
Genes (15): CPLX1, CYP3A5, LRIG2, C1QC, DGAT2, CA9, SULT2B1, SLN, KRT16, TMPRSS11A, POLR2J2, MMP7, KLHL12, TXNDC16, MCTP2

Column: pcbi.1010761.s009.xlsx-Fib_GEMs-V5410
Genes (17): NOCT, GAS1, APOBEC3A, CD74, SLC23A2, NBPF15, CPLX1, SLC25A42, CEMIP2, TIMD4, MYOM2, AKAP7, PHLPP2, MYEF2, COCH, ARHGAP11B, FAM24B

Column: pcbi.1010761.s009.xlsx-Fib_GEMs-V5411
Genes (17): OSM, HIGD1B, WNT5A, SIMC1, KLHL18, PRXL2A, P2RX7, C3orf62, MCOLN2, S100A12, ZNF675, LASP1NB, LPAR2, HCAR2, HSPB8, SCN3B, ST3GAL5

Column: pcbi.1010761.s009.xlsx-Fib_GEMs-V5412
Genes (17): SERPINA1, SLFN13, TMT1A, ADAMTS5, FASTKD5, AZGP1, AGR2, ZNF790, SLC7A7, STK26, IER3, COL10A1, SIGLEC5, ZNF624, HOXB4, KIAA1958, SEMA7A

Column: pcbi.1010761.s009.xlsx-Fib_GEMs-V5413
Genes (13): GAPDH, SDC4, SERPINA1, APLNR, PTPN22, CNTNAP3B, APOD, GPR171, DEPDC5, KCNMA1, MAP3K1, AQP1, SORT1

Column: pcbi.1010761.s009.xlsx-Fib_GEMs-V5414
Genes (18): H4C16, CPEB3, ACTC1, ZNF302, FGFBP1, ABI3, SLC2A6, STEAP2, TPPP3, ZNF500, S100A11, PHF6, RAB37, PARD6B, NHLRC4, HIP1R, PXYLP1, WDR5B

Column: pcbi.1010761.s009.xlsx-Fib_GEMs-V5415
Genes (17): CR1, SLC51A, CRCT1, JUP, FGR, BASP1, MGP, PALMD, TMEM244, MYCT1, CSTA, CD2, DKK1, LMOD3, ADCY4, CHD1L, ATF1

Column: pcbi.1010761.s009.xlsx-Fib_GEMs-V5416
Genes (15): CD70, POC5, BATF3, BNC2, NIBAN1, SNN, LAMP5, PCDH17, SPHK2, IGFLR1, FOLR3, NCAM1, MTMR1, VSTM1, APOBEC3F

Column: pcbi.1010761.s009.xlsx-Fib_GEMs-V5417
Genes (16): TRPM2, USP53, ZNF669, FCGR2A, FBP1, CLDN5, PPM1L, APOD, MMP13, KIR2DL1, ASPM, ST6GAL1, DOP1B, CCDC170, TGFBR3, C1QTNF3

Column: pcbi.1010761.s009.xlsx-Fib_GEMs-V5418
Genes (16): C2CD4B, FBXO46, SLC38A7, TINAGL1, GABARAP, OTUD3, ZNF280C, RASSF7, CCDC3, EHF, FCGR2A, ZNF222, SWT1, CYTL1, ACP5, ADGRF5

Column: pcbi.1010761.s009.xlsx-Fib_GEMs-V5419
Genes (19): ID2, SNIP1, CYB5R5, C2, CD7, RINL, NRL, CST7, TM4SF18, SLC16A11, IL21R, COX4I2, PRSS8, CCR10, HSD17B7, ITPRIP, FRMD4B, ZBTB14, R3HCC1L

Column: pcbi.1010761.s009.xlsx-Fib_GEMs-V5420
Genes (14): ZFPM1, LDLRAP1, VAV1, NAA16, HIC2, NPIPA1, ATF5, GPR146, LRRN3, KICS2, STAG3, ARHGAP18, C19orf33, SYT5

Column: pcbi.1010761.s009.xlsx-Fib_GEMs-V5421
Genes (16): ASTE1, KIAA0825, INSL3, ARRB1, GOLGA7B, WDR7, RGS16, CCN5, FCRL6, EPCAM, TNF, AKAP5, ADTRP, FABP4, PASK, ASPN

Column: pcbi.1010761.s009.xlsx-Fib_GEMs-V5422
Genes (14): FGF4, SLC27A3, CYP1B1, BCL2A1, ZNF441, SECTM1, LAT2, ICOSLG, TCN2, CA9, NSMAF, CARF, SPOCK2, PEAR1

Column: pcbi.1010761.s009.xlsx-Fib_GEMs-V5423
Genes (16): SORBS2, CDKN2AIP, NFIL3, CEP126, NPPC, BLTP3A, ASRGL1, CCR7, PTCH1, LTC4S, COX4I2, GJA1, ADAMTS1, CFB, KRT86, CLIC3

Column: pcbi.1010761.s009.xlsx-Fib_GEMs-V5424
Genes (15): ZC2HC1C, APOBR, RAPGEF3, SNX10, NFE2, PIBF1, NRG1, DSC3, CD163, MFAP4, PDE2A, FAM110A, BNC2, KRT81, LRRC17

Column: pcbi.1010761.s009.xlsx-Fib_GEMs-V5425
Genes (14): DEFB4A, MSMP, RNF39, KLHL21, LMBRD2, ERO1B, EFNA5, LRRC2, CH25H, ADGRG1, NKG7, DLEU7, PTER, EHBP1L1

Column: pcbi.1010761.s009.xlsx-Fib_GEMs-V5426
Genes (18): MTMR1, DEPP1, CDC20, LIMS2, CEACAM21, TMEM86B, PRXL2A, SMIM43, AFAP1L2, ZAP70, POU2F2, MGST1, NHSL2, IL2RB, TMEM164, CLDN3, LRP2BP, C3

Column: pcbi.1010761.s009.xlsx-Fib_GEMs-V5427
Genes (13): MS4A4A, DLL4, SYP, CIITA, RCAN2, ZNF296, MATN2, FXYD3, MAP4K2, SULT1A3, CHKB, PID1, RGPD5

Column: pcbi.1010761.s009.xlsx-Fib_GEMs-V5428
Genes (16): AMY2B, ATP2A3, GCNT1, CLDND2, ZNF879, ERP27, PDLIM1, ISG15, CYP24A1, HCAR3, MESP1, PITPNM1, SLC23A2, HGF, ABTB3, COL10A1

Column: pcbi.1010761.s009.xlsx-Fib_GEMs-V5429
Genes (15): FBP1, VWF, IRAK2, CYSLTR1, CST1, PTX3, ADAMDEC1, CA13, ZFP14, EGFL6, EMB, SPMIP8, GNA15, DFFB, ETFBKMT

Column: pcbi.1010761.s009.xlsx-Fib_GEMs-V5430
Genes (17): CD14, KLHL18, SFRP1, CSF3R, CD36, ZNF778, GPD1L, RAB27B, TRABD2A, DDIT4, APOA1, ANGPTL4, RPTOR, SERPINE1, ATXN7L1, LRP2BP, TESC

Column: pcbi.1010761.s009.xlsx-Fib_GEMs-V5431
Genes (14): GZMH, CENPV, PDZD4, F2RL3, IL3RA, CD34, CLDN10, ZNF518B, RRM2, CDH13, SERINC2, IL1R2, SLC35A1, RBKS

Column: pcbi.1010761.s009.xlsx-Fib_GEMs-V5432
Genes (15): PLCXD1, BATF3, MILR1, SEPSECS, CMTM2, P2RY10, ZNF689, CCL19, XPNPEP3, C3orf62, ID4, ST8SIA4, ICOS, FGD3, MCTP2

Column: pcbi.1010761.s009.xlsx-Fib_GEMs-V5433
Genes (19): TXNIP, CALCRL, ZNF665, BCL11A, ZNF605, PALMD, WBP1, CENPF, SELL, MYEF2, CLIC5, IL24, ATP13A3, APOLD1, CSF2RB, NTS, LIN37, ZNF793, MAP3K5

Column: pcbi.1010761.s009.xlsx-Fib_GEMs-V5434
Genes (13): TBCCD1, ZNF107, CEMIP, TIPE1, PRKAR2B, UCHL1, RPS27, UTF1, ZFPM1, CASS4, ZNF808, CD160, IL4I1

Column: pcbi.1010761.s009.xlsx-Fib_GEMs-V5435
Genes (16): AKNA, NFE2, SLC40A1, TFPI2, FSCN1, MAOB, TDRD9, PPP1R3E, TRIM73, LMTK1, ALDH3B1, C11orf96, CLEC4D, CARMIL2, UBE2C, SH2D1B

Column: pcbi.1010761.s009.xlsx-Fib_GEMs-V5436
Genes (15): LTC4S, EXOC2, GHRL, F8, MICAL2, KRT13, BCL2A1, LMO7, EMB, PLCXD1, ZFAT, ZBTB39, HS3ST3B1, PPP1R12B, HERC3

Column: pcbi.1010761.s009.xlsx-Fib_GEMs-V5437
Genes (13): ELMO1, DUOX2, CATSPERG, TRAPPC9, CDK17, KIAA0825, LAMP3, NSG1, PPP1R14A, CCDC30, CEACAM6, RDH10, PTGER2

Column: pcbi.1010761.s009.xlsx-Fib_GEMs-V5438
Genes (10): CLIC3, PLXDC2, H1-3, OLFML2B, EXOC1, ZNF75D, PLEK, RAPGEF3, GNGT2, MPV17L

Column: pcbi.1010761.s009.xlsx-Fib_GEMs-V5439
Genes (14): FBXO46, RPL7, RRM2, KDR, SLC16A11, CST1, EFEMP1, SH3TC1, BBS2, KLK6, IL18RAP, CENPL, GKAP1, FLT4

Column: pcbi.1010761.s009.xlsx-Fib_GEMs-V5440
Genes (17): B3GNT5, TSPAN7, PIP, NOCT, ASGR1, SERPINB2, RPS29, TLR8, ZBTB14, PDE2A, CD200, MNDA, STX1A, SFMBT2, KDR, HCK, MYO15B

Column: pcbi.1010761.s009.xlsx-Fib_GEMs-V5441
Genes (16): KCNE3, GPR132, CRTC1, KLK10, A2ML1, PLCB1, MASP1, PLK1, CATSPER1, PHLPP2, HEPHL1, ZNF75D, NDST2, SFRP1, FAIM2, RAB39B

Column: pcbi.1010761.s009.xlsx-Fib_GEMs-V5442
Genes (15): TUBB4B, LILRB1, NIBAN1, SMOX, CCL23, MEI1, KRT6C, STEAP4, CCL22, NATD1, APBA2, CENPM, RENBP, SCN9A, ZNF765

Column: pcbi.1010761.s009.xlsx-Fib_GEMs-V5443
Genes (15): CPT1A, SEZ6, MPEG1, MATN2, GALNT10, MME, S100Z, MACC1, CENPV, EXD3, CPAMD8, SERPINE1, IL10RA, PTMA, TNFRSF4

Column: pcbi.1010761.s009.xlsx-Fib_GEMs-V5444
Genes (14): CR2, CD79A, PDP2, AGK, GZMH, DMGDH, FCRLB, MRPL53, STAM, LGALS2, HUS1B, CMTM8, ZNRF2, CPM

Column: pcbi.1010761.s009.xlsx-Fib_GEMs-V5445
Genes (14): PXN, ZCWPW1, LST1, RASGRP3, SRBD1, MMP7, TNFRSF18, RGS13, RGS1, OXSR1, FILIP1, CLDND2, TTC32, LAX1

Column: pcbi.1010761.s009.xlsx-Fib_GEMs-V5446
Genes (19): NUSAP1, SLC7A7, FBLN1, ZNF592, ZXDA, MRC1, FBLN5, AKAP11, EMILIN2, STRN, ALOX5AP, CXCL10, SOX18, JCHAIN, ST6GAL1, SPNS2, BNC2, ITGAM, NAIP

Column: pcbi.1010761.s009.xlsx-Fib_GEMs-V5447
Genes (13): CCL13, FNDC1, RABGEF1, CXCL9, LIMK1, IL33, CADM1, RPS27, CYB561D2, NFAM1, CYSLTR1, SPARCL1, SNX22

Column: pcbi.1010761.s009.xlsx-Fib_GEMs-V5448
Genes (14): KIN, SCN1B, SPEF2, ZNF274, ACACB, VSIG1, BACH2, PTGER2, GIMAP8, LAYN, TFF3, PCOLCE2, EIF2AK3, C12orf75

Column: pcbi.1010761.s009.xlsx-Fib_GEMs-V5449
Genes (15): SOX18, KIR2DL3, GOLGA7B, STXBP4, SLC18A2, PFKFB4, CD38, MYL11, TADA2B, AGO4, ZBTB26, NAALADL1, ZG16B, NFKBIA, ANKS1B

Column: pcbi.1010761.s009.xlsx-Fib_GEMs-V5450
Genes (15): RHBDF2, MRPS24, H2BC11, CA13, ADGRL4, DEFB4A, CPM, CXCL10, ZCCHC18, ZNF432, FHIT, FICD, AGR3, SELP, FIZ1

Column: pcbi.1010761.s009.xlsx-Fib_GEMs-V5451
Genes (16): PELI2, SOWAHD, CXCL13, MUC16, RAB11FIP4, AHNAK2, CENPL, ASGR1, SEC31B, PRDX1, GCH1, DYNLT2, TMEM120B, KRT80, AJM1, STEAP1

Column: pcbi.1010761.s009.xlsx-Fib_GEMs-V5452
Genes (14): AMIGO2, ZNF561, CCDC18, PERP, SLC40A1, KRT6B, CENPL, GTF2IRD2B, SNRK, STK26, ACACB, AGFG2, SLC6A6, PDPN

Column: pcbi.1010761.s009.xlsx-Fib_GEMs-V5453
Genes (15): CAPRIN2, ZNF773, INPP4B, EBF1, FAM117A, STAC3, PLEKHN1, RNASE7, EZH1, BICRAL, CDK6, MICAL3, CCL28, MATN2, SPINK5

Column: pcbi.1010761.s009.xlsx-Fib_GEMs-V5454
Genes (15): CCDC57, SOX18, HFE, DEFB4A, TPPP3, IL13RA2, KCNG1, SULT1A3, NCF1, SLAMF1, ERMN, PROK2, WFDC2, KLF12, CYTL1

Column: pcbi.1010761.s009.xlsx-Fib_GEMs-V5455
Genes (14): H2BC15, CRABP1, PLEKHG2, PADI4, IL6R, ZNF587, CYTL1, INKA2, ITGA6, GSTP1, SEL1L3, PLBD1, LIG4, ZNF516

Column: pcbi.1010761.s009.xlsx-Fib_GEMs-V5456
Genes (16): PRG4, CCL28, MPP1, IFITM10, LY75, KLHDC4, MMP3, GNAO1, MS4A6A, FST, IL9R, CCDC9, IDE, EPB41L3, RASGRP3, MESP1

Column: pcbi.1010761.s009.xlsx-Fib_GEMs-V5457
Genes (16): C3orf62, TPRG1, ITIH5, NREP, MYL1, IGFLR1, DOCK2, ACTG2, LGALS9B, CD93, RAB29, ZSCAN16, RASSF7, ZNF510, COMP, PI3

Column: pcbi.1010761.s009.xlsx-Fib_GEMs-V5458
Genes (14): ZNF266, KRT75, MMP3, CXorf65, SELENOP, LILRB2, C5AR1, ADCK1, KCNE3, ZNF525, KRTDAP, GOLGA8A, SUSD1, ZNF461

Column: pcbi.1010761.s009.xlsx-Fib_GEMs-V5459
Genes (14): ZNF134, TRAPPC5, MAGEE1, STC2, CLDN11, MCAM, CKAP2, LZTR1, STX11, AGAP4, ZNF814, WHRN, NELL2, KRT7

Column: pcbi.1010761.s009.xlsx-Fib_GEMs-V5460
Genes (12): BAHD1, PPM1N, CACNA2D3, NEK8, SPRR2F, COL11A1, KLRC1, ZNF563, GCHFR, P4HTM, TYROBP, ANGPT2

Column: pcbi.1010761.s009.xlsx-Fib_GEMs-V5461
Genes (14): DSP, DRAXIN, CDHR3, RLF, PRICKLE4, MS4A2, NFKBID, GALC, CA11, MTSS1, PCSK5, SETD1A, FMO5, SLCO4A1

Column: pcbi.1010761.s009.xlsx-Fib_GEMs-V5462
Genes (16): KRT13, SFRP1, TMEM164, F5, CD8B, IL7R, MARCKSL1, BCAM, ATP8A1, KRT6B, NKG7, PKIB, NCF1, SLC1A7, KYNU, PRR12

Column: pcbi.1010761.s009.xlsx-Fib_GEMs-V5463
Genes (16): CDH5, HSH2D, NIBAN1, MTF1, ENTPD1, TK1, RBP1, CCDC102B, SIRPG, PTGIS, CUL2, ZNF382, FCGR2A, SLITRK4, CD83, SRCAP

Column: pcbi.1010761.s009.xlsx-Fib_GEMs-V5464
Genes (14): ANXA3, EDNRB, ZNF700, GJA4, FAM111A, CSF1R, FLT4, CRACR2A, GCLM, LASP1NB, C3orf62, PLEKHH2, ZNF319, TIGIT

Column: pcbi.1010761.s009.xlsx-Fib_GEMs-V5465
Genes (13): PAEP, SBF1, MCTP2, FGF7, FAXDC2, BIRC3, B3GAT1, AGMAT, AKR1C3, PLAC8, ADGRL2, TFRC, GRHL1

Column: pcbi.1010761.s009.xlsx-Fib_GEMs-V5466
Genes (16): PIK3CG, UBAP1L, IL1B, N4BP3, CAPS, NBPF9, MAOB, PACSIN1, NEK8, ROBO4, CHKB, LRRC37A2, H2AC25, STS, CLDN15, MYBL2
